Paper: PMC9701618 (part 2 of 2)
Gene lists read by software from the paper's tables and supplementary files (Rummagene). Names were converted to human gene symbols, whatever the organism studied; row order is not kept.

Column: mmc3.xlsx-Cold-Unnamed_0
Caption: Table S2. Significant DEGs identified from RNA-seq (downregulated), related to Figures 5 and S6
Genes (1029): CACNB4, ZFP30, COL27A1, POLH, SNAP91, ZNF486, PRR14L, ZBTB33, TBC1D8, ZNF470, ZNF324, AP1G2, AGO3, ANKHD1-EIF4EBP3, CFLAR, CLIP1, WNK3, TFAP2D, LENG8, SPTBN5, ZNF780A, TSSK4, ZNF276, ZNF519, TSHZ2, PRRC2C, LIMD1, JAZF1, KBTBD6, ZBTB6, PGM2L1, KMT2A, SLC38A1, MGA, GOLGA4, PANK3, ZSCAN22, ZBTB37, ZNF181, NKTR, MXD1, NPHP3, NFAT5, SOCS1, SRPK3, IL18BP, ZNF75A, CCDC146, AFF2, LRP8, ZNF397, MARS2, ZFP36, TRIM2, PURA, ZNF621, TNFRSF21, NEGR1, ZNF620, LIX1L, RTL5, PHLDA1, HES5, ZFHX2, ZBTB34, ZBTB8B, ZXDB, CHML, ETFBKMT, TLCD2, ZNF772, CELF2, ZNF234, PDIA2, PGAP1, BTG2, DICER1, ZNF121, LUC7L, AFF4, TET1, SLC12A6, BAMBI, DCAF16, PURB, PCDHB4, ZNF805, FILIP1L, CDKL5, TTC14, GALNT13, EGR1, ETAA1, PDP2, KLF10, USF1, TANC1, KMT2C, SOCS3, GSK3B, TP53INP1, VHL, RNFT2, BEND4, LMLN, GXYLT1, SPRY4, CHKB, KCNMA1, PRSS53, TTBK2, PEX12, ZNF681, TENT5C, TGIF1, DDAH1, HIPK2, RIMOC1, RPS6KA6, KALRN, LUC7L3, GSDMB, ATF7IP, ZNF546, CTDSPL, LRRC55, ID4, ZNF724, CLVS2, CCNG2, ZDHHC11, IRF9, CD37, RALGDS, SIX1, ZNF730, CDK5RAP3, ZNF22, MED18, MSI2, IGSF9B, RHBDL1, DCAF8, ATM, NAV2, CCDC50, ZNF526, GALR1, RESF1, ZBTB21, USP31, VCPIP1, PHC3, SLC5A7, FRY, KLF7, ZXDA, SERTAD2, LIN7A, TRDN, CYP20A1, PAPOLG, ZFP62, BRWD1, LRRC57, GCNT4, ZNF217, ZNF230, TMEM170A, TAOK3, TRIM66, USP45, ETFRF1, LRRCC1, ZNF704, PGBD4, TARDBP, GOLGA3, ITPRIPL2, POU2F2, PUS7L, NTRK3, DGLUCY, UBP1, DNAH10, ZBTB10, DNASE1, CNR1, ZNF480, MYO15B, KMT2D, ZNF185, TTLL3, DFFA, ZKSCAN8, RAB3C, SAMD8, PNMA8C, ZNF354B, DSEL, ZKSCAN2, ZNF597, ARID2, MIGA1, BICD1, NBPF20, PPM1L, ZFP82, PAX5, TMEM170B, ZNF678, ZNF224, FGF13, TSNAXIP1, P2RY11, ZNF93, LPP, NBPF14, SCAI, ZNF649, UACA, AFG2A, ARFGEF3, COL7A1, RTL10, SNX27, ATF7, SNAI1, HPS6, ITPR2, CAPRIN2, TAB3, IKZF4, AKAP9, MMP16, HYCC2, TNRC6A, ANKRD26, TXNIP, GPR158, MOB3C, DLX2, KRT8, MAB21L2, ZDHHC21, TMEM131, SLC43A2, ZNF281, CCDC152, FMN1, SNTB2, ACVR2B, NDUFC2, ZNF264, GABPB2, ZNF652, CLEC2D, ZNF304, F3, PYGO1, ZBED8L, DNAH17, TUT4, PHACTR2, MEX3B, ASXL2, PPP1R3C, TRIM5, SREK1IP1, CCDC174, GNRHR, KCNA2, CREB1, ASAH2, HELZ, NR6A1, ZNF624, STOX2, ZNF383, THSD7A, SLC35F5, GCC2, FBXW2, CHST6, SGTB, ZNF70, OGT, KANTR, SYNE2, ZNF841, ZSCAN20, EDN1, ZNF764, VGLL3, ZNF555, COL6A6, XIAP, ZNF616, BTNL9, NLK, DNAH1, ZNF829, RUNX1T1, FBXO48, CFAP44, MTMR9, CEP43, ZNF100, LANCL3, DNAJC28, ZDHHC11B, ZNF416, ZBTB39, GIPR, ZNF785, ZNF92, CDYL2, PKDCC, STK35, CNTLN, MMGT1, NCEH1, ZNF786, TMEM74, SREK1, YOD1, VWA7, SULF1, GOLGA8A, ZNF518B, MAMDC4, ZNF398, SOX11, YIPF4, LRRC58, ATXN3, ANKRD6, GOLGA6L9, MARCKS, ZBTB40, ZNF629, ZNF587B, MYLIP, SMG1, UNC80, VASH1, CMTR2, ZNF484, ZNF814, LRRC37A2, C2CD5, PCDH18, SNTG1, ZNF770, TRIP11, CPEB4, ARL5B, SPPL2A, TENT5A, CLK2, NFKBID, CPEB3, KIAA1755, PDE1C, C3orf70, ATRX, ZNF793, SGIP1, ZNF562, CACUL1, AGAP9, ZNF570, SOX4, ATXN1, ZNF836, VPS13A, CLOCK, ANKRD27, MCC, EXOC8, ZNF543, ZNF692, TRIM71, TFDP2, HELB, TEX15, EPG5, USF3, AMER3, GJC1, TMEM65, ZNF254, FOXQ1, NBPF10, HEATR4, DCX, KLLN, SYT14, ZNF646, TBCEL, STUM, ZNF267, RBAK, NF1, SLTM, RASAL2, POU3F2, DUSP10, FAM199X, SMAD7, SPRY3, PCTP, SLX4IP, PHOSPHO2, BOD1L1, PTPN4, ZNF286A, ALMS1, CHAMP1, USP12, SLC60A2, AMPH, MDM4, RAB3B, SCRT2, ADM, AKAP5, NANP, ZNF493, ZNF426, FOXO3B, SLC7A14, JRKL, FAM78B, APOOL, KCTD12, RBMS3, TULP4, ZNF432, TTC3, TRIM56, GPR137C, BBS10, SESN3, ARHGAP26, RAB2B, ZNF547, RAP2A, NOVA2, ZNF891, ZNF431, FSIP2, FAM241A, SYCP2, SEPTIN3, SUN1, TMOD2, LONRF2, SYNJ2BP, TNKS, RBL2, GLRA3, SCN8A, CYP27C1, TCP11L1, ASH1L, ANXA9, TNRC6B, ZNF766, PABPN1, MAVS, KLHL42, RNF217, HOOK3, RNF150, CCNT1, ZNF132, PPP1R3D, ZNF350, SPRY1, ZNFX1, POGZ, TENM1, MMACHC, SLC33A1, NIN, LCMT2, DUSP7, ZNF804A, TAOK1, XPNPEP3, AMMECR1, ASXL3, LRRTM2, ZNF658, ZNF791, RAB22A, SCN3B, PPFIA1, RAB30, MAB21L1, MAF, TRPS1, RIMBP2, SLC24A1, PPP1R3E, RNF125, AMER2, HOMER2, PTGR3, ZNF773, ARL6IP4, FGD6, ZNF101, ZNF660, CECR2, ZBTB25, KCNAB3, CCDC78, ARK2N, PMFBP1, ZNF697, SLC7A8, PCGF3, FAM20B, PDK3, TIMM10B, ADAMTS20, ZNF91, SECISBP2, PROSER1, TRIB1, MYSM1, KCNH8, BRWD3, HMBOX1, ZBTB44, ZNF236, SMIM15, SH3BGRL2, ZNF852, NFIA, NAV3, SELPLG, PAXBP1, IRF2BP2, YJEFN3, ZNF510, KCTD16, ZNF417, SPRING1, FCHSD1, GCNA, ZBTB7A, FBXL20, ZNF81, ABI2, WDR27, SLC1A2, RBM43, TRPV1, ZSWIM1, NHSL2, DNAJC27, ZNF717, BRD10, PLEKHM3, C21orf91, MUC20, PDCD7, ZNF449, GDF11, CCDC9B, FEM1C, THAP6, TLCD5, GPRIN3, JMJD7-PLA2G4B, RGS7BP, FRRS1L, MAPK1IP1L, ZBTB9, CC2D1B, DNM3, ZNF3, TRMT9B, GVQW3, LRATD2, L3MBTL1, EBF1, HS3ST3B1, PEAK1, ZNF514, ZNF540, BPTF, FGF9, ZNF37A, PPP1R12B, SOWAHC, ST8SIA1, ZNF250, KCNJ2, MTUS1, DMPK, ZNF284, ZNF721, MBLAC2, MEX3C, ENTPD1, RWDD1, SLC67A2, NIPBL, KANK1, NAPEPLD, HES1, INO80D, P2RY1, ZNF8, SLC25A37, SNRPD3, ZBTB4, RFX7, PSD3, SNX25, KBTBD7, GNB3, SRCAP, CEP250, DYRK2, LCOR, RPAP2, TBX10, ZNF24, TMEM178B, QRICH2, UBN2, ZNF154, LTB4R2, R3HDM2, UBXN2B, MNMIP1, FOXK1, CNTRL, CNOT4, ZNF429, ZNF280B, DIPK2A, PROX1, ELK4, SP5, MAST4, MBD5, USP34, ZNF701, NAA30, C2orf69, KLF12, CDK6, ZFC3H1, CTTNBP2NL, MYO5A, MORC2, ZSWIM3, CACNA1C, LRIG2, PRKX, RIF1, SETD7, GMPR, TIGD6, ZNF253, B3GALT2, ANKRD12, SYNE1, ADAMTS5, ZNF14, SLC30A1, PPARA, SLC41A1, ZC3H8, RBM12B, GUCY1A2, BHLHE41, SDSL, CILK1, HMGA2, CPLANE1, BMPR2, ZNF283, UBAP1L, UHMK1, TUG1, MGAT4C, ATP11B, MINDY2, IRGQ, SKIDA1, SPINK5, ZNF528, ZNF83, SPRY2, ZNF845, KIAA0232, RAB6C, USP51, KBTBD11, ZNF197, RIOX1, KCND3, CCDC57, IGIP, LRRN3, OTUD7B, SNAI2, WDR5B, RLIM, NR2C2, TSPOAP1, RYR3, HECA, IKZF2, PTAR1, ULK3, BRI3BP, CBX5, LIF, CAMK4, MAP3K9, CPT1A, LRP1B, C2orf68, SESTD1, SOCS4, DOK6, CYP3A5, ZNF619, XRN1, TIGAR, DGKH, DLX1, MAML3, KSR2, REV3L, KIAA1958, TMED8, SATB1, ZNF2, ZNF141, C22orf23, RORA, RIPPLY2, NEIL1, CEP126, JRK, FER, DST, ZNF587, TRPM3, CCDC82, ONECUT2, CCDC71L, GIGYF1, DCP2, DUSP6, ETV3, BHLHE40, REST, XKR4, DOK3, XKR7, AAK1, ZNF713, ZNF606, DENND11, RBM20, ANKRD36C, TDRP, GEN1, NALF1, RBMS1, ZNF605, ZBTB8A, ZBTB3, STARD9, PDCD6, IER3, ZFP14, ADCY1, BDP1, ACER3, LUC7L2, AHR, ZBTB1, AGER, KCNB1, NHLRC2, ZC3HAV1, CXXC4, ZNF714, SRGAP1, ARRDC3, ATP8B2, RYR2, ZNF816, VMA21, ODF2L, GPATCH2L, VPS13C, ZNF287, CHD2, RBM41, ATP13A3, ADO, DRC3, ZNF615, CCND2, FAM222B, CENPT, CRELD1, CD74, KLHL27, RNF111, USP9Y, CHD9, KTN1, RGS17, ZNF33A, POLN, ATXN7L1, N4BP2, CCNL2, ZNF10, NUFIP2, ZNF699, ZNF79, PDZD8, RC3H1, MTX3, CLK4, MOB1A, TBL1X, TTN, RBM27, ZNF566, SLC6A1, TPD52, GRIPAP1, CASD1, MBNL3, ZC3H10, DDX39B, PIGM, DOCK5, GRK3, BLTP1, NIPA1, ZKSCAN1, TENT4A, ZC3H6, RO60, MEX3A, CDC42BPA, THAP5, LYRM7, FICD, LPCAT4, MTCL2, ZNF780B, CCDC186, RAB3IP, ZNF737, ADAMTS13, KCNQ3, MOB1B, FSBP, AKT3, TSC1, FAM120A, BAG4, GZF1, ZSCAN2, BRCA2, C4orf50, ASPM, PLEKHA8, DGKI, PGBD2, PGGHG, ARHGAP27, ZNF708, EPHA5, ENC1, TOB1, PPP1R3B, FUT4, ZNF778, CELF3, EPB41L2, CCDC88A, ZBED3, CEBPZOS, RNF152, ACTC1, C5orf24, NFIB, MST1, SNX32, ZFP36L1, MAFG, KCNJ6, ZNF33B, ICE1, MSL2, CCDC18, ONECUT1, BCLAF3, HILPDA, SAMD5, POU2F1, RHOB, MECP2, NRBP2, ABI3BP, LNX1, LPAR4, CSRNP3, LNPEP, PCLO, ZNF43, KBTBD8, PGGT1B, CREB5, ITGB8, ZNF69, ZNF626, ZNF594, SACS, ARGLU1, TEAD1, RHOQ, ENTPD4, ADARB2, FAM227A, NEUROD1, ZNF17, SENP5, RSRP1, ZNF813, NABP1, CFAP157, FANCF, RC3H2, CSNK1G1, FBXO30, CPLX2, R3HDM1, PILRB, SYT16, EIF2AK2, GNL3L, INA, OTUD3, ZNF445, CBLL1, FGF2, RNASEH1, ADAM22, FZD4, EPM2AIP1, ARPIN, PHF3, ZNF483, ASAP1, MTR, TMTC1, ZNF623, XRCC2, CSAD, TRIM67, GFOD1, QSER1, TNFRSF25, CDC42EP3, AGO2, ST8SIA3, BIVM, EIF4G3, CYP1B1, FIGN, ZNF879, CENPP, ZNF782, GPC6, SPMIP6, TEP1, ZNF35, SMAD5, SFMBT2, ARL5A, CEP290, GNAQ, ZNF557, ZNF292, SIX4, WAC, IFNAR1, CREBZF, CMYA5, C1orf21, C6orf62, FLRT2, CEP85L, CCDC14, CCNT2, RSKR, SIKE1, ZNF844, UBE2W, GPS2, GK5, USP49, CENPE, MRTFB, SLCO5A1, AP5M1, LYST, EME2, GTPBP8, ANKRD36

Column: mmc3.xlsx-Cold-gene_name
Caption: Table S2. Significant DEGs identified from RNA-seq (downregulated), related to Figures 5 and S6
Genes (1035): LIN7A, TRPM3, ZNF841, KBTBD11, MAB21L2, DFFA, ANKRD26, SLC5A7, DMPK, BRCA2, PTPN4, XPNPEP3, PPP1R3D, CLEC2D, SOCS3, DNAH17, LRATD2, SLCO5A1, TNRC6B, ATP13A3, UACA, GVQW3, ULK3, GOLGA6L9, LRRN3, FLRT2, DOK3, FEM1C, STUM, POLN, ZNF483, CEP43, YJEFN3, MAP3K9, NLK, RAB2B, ADAMTS5, CREB1, GRK3, LENG8, ZNF234, DNAH1, ANKRD27, EBF1, CENPT, ZNF284, GK5, GNB3, ZNF264, USP45, NAV2, KCNAB3, NKTR, NHSL2, GNAQ, NAV3, ZBTB25, ZNF250, ZC3H8, RGS7BP, KBTBD8, PGGT1B, ANKRD36, TSPOAP1, GZF1, TMEM170A, MGAT4C, CPEB4, TANC1, DNAJC27, WNK3, MCC, ZNF286A, KIAA1755, TBL1X, CCDC186, PRKX, KCNMA1, KCTD12, NAPEPLD, MMGT1, ZBTB40, PPP1R12B, MAVS, TMEM170B, SPPL2A, ZNF879, ZC3HAV1, ETAA1, DNM3, ZNF626, DGKH, MSI2, TRIM66, AP1G2, RUNX1T1, CCDC18, ZNF791, FOXK1, RTL5, ZNF597, IKZF2, POU2F2, ARL5A, DST, RTL10, EPG5, DCX, CNOT4, UBXN2B, ZNF724, PGAP1, DNAH10, SLC7A14, ZNF780A, ZNF2, GOLGA4, CCDC146, ZNF10, PIGM, SESN3, ETFRF1, PKDCC, MBNL3, ZNF93, SRCAP, MAMDC4, SIX1, SLC67A2, ZNF14, GTPBP8, HILPDA, ETV3, ZNF587B, MTCL2, ZFP36L1, PDIA2, SMAD7, KIAA0232, ZC3H10, SOX11, ZNF445, ZNF117, ASXL2, ZNF480, ZNF836, LNPEP, TENT4A, PILRB, AAK1, ZSCAN20, TSNAXIP1, MUC20, KCNH8, ZNF785, LYRM7, LRRC57, SYT14, VCPIP1, PHC3, TUG1, TRIM2, ZFP82, CBX5, RORA, ENTPD1, PLEKHA8, RFX7, PPARA, ZNF692, RAB3C, ZNF844, SNTB2, JRKL, LRRC37A2, NF1, SETD7, TRIP11, HELB, CACNA1C, GPR158, JMJD7-PLA2G4B, KLLN, ZNF782, CCDC88A, FGD6, ADAMTS13, BAMBI, HIPK2, CREBZF, ZNF470, ZNF606, SLC6A1, LRP8, ZNF416, CECR2, FILIP1L, CCDC82, ENTPD4, FER, IGIP, ZBTB8B, INA, MYO15B, ZNF449, ZNF704, LRP1B, R3HDM2, TBCEL, SP5, TEX15, CCNT1, SLC25A37, KLHL42, ZNF629, JAZF1, CCDC78, TRMT9B, SLC12A6, MAPK1IP1L, SMIM15, TLCD2, VHL, ZC3H6, ZBTB3, SGIP1, ANKRD12, RNF111, USP9Y, SMG1, REST, PYGO1, HOMER2, LIF, N4BP2, ZNF555, GIGYF1, RNF152, ATF7IP, KCND3, GOLGA8A, CACUL1, PROSER1, SNTG1, PAPOLG, SOCS1, TULP4, TTLL3, ZNF33A, ATXN3, MYSM1, SLC24A1, XIAP, SCAI, RIPPLY2, LTB4R2, CFAP157, TNFRSF21, ATF7, RIOX1, DDAH1, CCDC50, ADARB2, KLF10, NIPA1, USF1, SDSL, MBLAC2, RBAK, RIMBP2, DOK6, PHLDA1, ZKSCAN2, KCNB1, RASAL2, FAM20B, GSK3B, RPAP2, DENND11, TGIF1, ABI2, ZFC3H1, R3HDM1, TFAP2D, ZNF230, ZBTB4, SATB1, MTR, PAX5, SENP5, CHAMP1, NEGR1, ARHGAP27, IRGQ, ZNF616, NTRK3, TMEM178B, ZKSCAN8, ZNF280B, ZBTB9, ASPM, MNMIP1, TSHZ2, TENT5A, RO60, C4orf50, BBS10, ZNF566, ZNF398, ZNF101, BPTF, PGBD4, TENM1, PRRC2C, CCNL2, CAMK4, FOXQ1, TEAD1, ARL6IP4, ZNF287, CPT1A, USP34, ZNF829, KLF7, HEATR4, GABPB2, GPRIN3, COL7A1, PDE1C, PSD3, ZNF528, FAM227A, KBTBD6, ZFHX2, BMPR2, TAOK3, OGT, DNASE1, WAC, GUCY1A2, UBAP1L, ZNF546, SECISBP2, RAP2A, ZNF324, NFIB, ARID2, CDK6, RBM41, AFF4, PDCD7, SRGAP1, RBL2, SYT16, ZNF624, MECP2, VMA21, DLX2, C5orf24, SLC35F5, TEP1, PAXBP1, EDN1, PRSS53, MTUS1, L3MBTL1, ZNF681, MXD1, SYNJ2BP, MOB1B, TPD52, ZNF181, GFOD1, ABI3BP, PURA, SOCS4, SNAI2, ZNF397, FGF9, SFMBT2, TMEM65, DCAF16, KMT2D, ZNF22, TXNIP, PNMA8C, SGTB, MAB21L1, ZNF699, ODF2L, FCHSD1, PTAR1, RSRP1, LNX1, ALMS1, POU2F1, TTC14, ZSCAN2, ZNF267, CHML, CELF3, CCND2, NOVA2, SYNE1, NEUROD1, TMED8, IL18BP, RHOQ, PURB, SLC30A1, ARK2N, BRWD1, RNFT2, XKR7, SMAD5, PCTP, SOWAHC, ARL5B, CBLL1, MEX3A, ZNF701, RAB30, ADAMTS20, COL27A1, VPS13C, SNAP91, BRI3BP, ZNF224, ZNF714, TRPV1, MOB3C, RBMS1, ZNF813, CEP85L, ITPRIPL2, YIPF4, SEPTIN3, RC3H2, GSDMB, PCDHB4, CTTNBP2NL, ZNF69, AKAP5, MRTFB, SNX25, AMER2, CFAP44, DCP2, ZNF91, ZNF92, IRF2BP2, CHST6, RBM27, LRRTM2, NPHP3, AGAP9, DUSP10, VPS13A, PABPN1, SYCP2, CSNK1G1, SKIDA1, LANCL3, CNTRL, EME2, SPMIP6, KANK1, ZNF432, NBPF14, MTX3, MT-ND2, ZFP14, CENPE, ZNF217, BHLHE40, TBC1D8, ZNF562, TET1, ZNF764, ZNF623, TNRC6A, KCNJ2, CYP3A5, ZSWIM3, CD37, ZNF891, ZBED3, GNRHR, ZNF658, RAB6C, CXXC4, RIMOC1, PPM1L, BOD1L1, CSAD, ANKHD1-EIF4EBP3, ZNF514, CMYA5, FSBP, FBXW2, CDKL5, ZSWIM1, CLK2, TIGD6, ZFP36, POU3F2, C2orf69, DCAF8, ZNF141, MARS2, ZNF8, HMGA2, LUC7L2, ZNF486, ZNF281, SPRY1, MEX3C, ZNF804A, ZNF292, ZBTB10, RPS6KA6, MSL2, ZNF417, FGF2, PTGR3, CC2D1B, C6orf62, GPS2, FSIP2, FAM222B, PHOSPHO2, MIGA1, CEP126, SH3BGRL2, KTN1, QSER1, SLC1A2, HYCC2, DIPK2A, USP12, RBM43, PDK3, CCDC71L, SNAI1, AGO2, CLVS2, GPATCH2L, ZDHHC11B, QRICH2, ATP11B, ZDHHC21, ZNF236, SLC38A1, ENC1, FAM78B, ZNF793, MBD5, TSSK4, FAM199X, ZNF70, RHOB, ZKSCAN1, ICE1, LIMD1, TDRP, RBM12B, PPFIA1, ATP8B2, ZXDA, DUSP6, SULF1, HOOK3, ZNF276, HELZ, SCRT2, POGZ, LRRC55, BCLAF3, FBXO48, SLC7A8, EPM2AIP1, EIF2AK2, LRIG2, SREK1IP1, SPRING1, ZNF185, GCNT4, SUN1, SLC60A2, LONRF2, ZNF429, ZNF33B, CELF2, AFF2, OTUD3, GRIPAP1, YOD1, RC3H1, BIVM, GCC2, CEP250, BEND4, TP53INP1, CLIP1, DGLUCY, SLTM, CCDC174, NFAT5, NBPF10, MST1, STK35, PCGF3, CENPP, ZNF778, EXOC8, F3, ZNF35, SESTD1, ATXN1, NHLRC2, EPB41L2, CFLAR, MAFG, NIPBL, PMFBP1, CEP290, RNF217, CEBPZOS, ATRX, ZNF615, MINDY2, TENT5C, PCLO, ZNF493, DLX1, TUT4, TRIB1, OTUD7B, ZBTB39, ZBTB21, KRT8, ASH1L, RIF1, ZNF426, SELPLG, AKAP9, ZBTB33, GEN1, SOX4, PDP2, FGF13, CHD9, SNRPD3, ZNF83, ATM, SACS, NANP, FBXO30, FICD, RALGDS, CACNB4, GLRA3, TRIM71, ITGB8, CREB5, ITPR2, ZNFX1, C1orf21, RAB3IP, ZNF350, RBM20, DGKI, AHR, ETFBKMT, KBTBD7, ZNF652, TARDBP, ZNF766, C2CD5, PPP1R3C, TRIM67, HMBOX1, ZNF816, PEAK1, ARPIN, PEX12, ZNF814, ONECUT2, LPP, C22orf23, NR6A1, SNX32, SPRY4, MOB1A, GIPR, ZNF594, TAB3, ID4, TBX10, C3orf70, ZNF154, GJC1, ZNF100, EIF4G3, ZNF713, CILK1, TMOD2, ZBTB37, TCP11L1, MMP16, TNFRSF25, SNX27, ZBED8L, TLCD5, CPLANE1, ZNF3, GALR1, ASAP1, CHKB, LMLN, ZNF621, FZD4, AGER, ARFGEF3, NUFIP2, SPTBN5, ADM, USP49, RNASEH1, ZNF543, ANKRD36C, TTN, GALNT13, ZNF518B, CYP27C1, AMER3, NRBP2, GXYLT1, FIGN, GOLGA3, KCNQ3, NFKBID, DSEL, PCDH18, PDZD8, ZBTB44, THSD7A, BHLHE41, ZBTB6, C21orf91, XRN1, FUT4, PLEKHM3, SCN8A, ZNF737, LRRCC1, AKT3, ZFP30, STARD9, CLOCK, CD74, PGBD2, SERTAD2, ANXA9, KLHL27, USP51, CSRNP3, AGO3, CNR1, TAOK1, CDC42EP3, PPP1R3B, LYST, CHD2, THAP6, RAB22A, HOMEZ, RBMS3, VWA7, ACTC1, ZNF354B, SRPK3, UBE2W, MORC2, KLF12, ST8SIA1, COL6A6, TSC1, NALF1, FRRS1L, MYLIP, FMN1, ZNF721, SIX4, ZNF197, ACER3, ZNF540, JRK, XKR4, MAF, ZNF253, ZNF649, RYR2, ZNF557, AMPH, ASAH2, NAA30, MYO5A, NIN, ZNF646, DOCK5, ZNF770, SLX4IP, MTMR9, ANKRD6, LPAR4, ZNF708, KIAA1958, BRD10, MAST4, CCDC152, DRC3, CDYL2, KMT2A, ZNF519, WDR27, ZNF717, NR2C2, SLC41A1, SAMD8, PGGHG, NABP1, ZNF304, USF3, WDR5B, VASH1, FANCF, LRRC58, ZNF605, ZNF283, HS3ST3B1, DICER1, ZNF678, ZNF587, HES1, ZNF81, DUSP7, CDC42BPA, P2RY11, TTC3, GPR137C, ZNF431, RESF1, KCNA2, AP5M1, BAG4, ZNF17, HECA, FRY, ZNF697, ZNF805, FAM241A, GPC6, POLH, RNF125, UBN2, ZNF121, ZBTB34, BICD1, BTNL9, ZNF786, BLTP1, PGM2L1, GMPR, ZXDB, EGR1, MMACHC, ZNF619, ZFP62, LIX1L, CASD1, RNF150, GDF11, PPP1R3E, NBPF20, ZNF132, EPHA5, TTBK2, ZNF780B, ADAM22, CTDSPL, USP31, LUC7L, ONECUT1, ZNF773, NCEH1, CLK4, DYRK2, IKZF4, KANTR, BDP1, PRR14L, FBXL20, MAML3, CYP20A1, ZNF526, ZNF75A, ZNF845, KALRN, ACVR2B, UNC80, TAS2R14, SREK1, ZNF570, TRPS1, TRDN, ZNF383, CDK5RAP3, ATXN7L1, SPRY3, ST8SIA3, DNAJC28, MDM4, ZNF852, SYNE2, NFIA, TIMM10B, SLC43A2, ARGLU1, KSR2, SLC33A1, TMEM74, IGSF9B, TFDP2, MGA, STOX2, MT-ND3, PROX1, ZNF547, TRIM56, BTG2, KCNJ6, AFG2A, INO80D, MED18, CCDC14, TOB1, GCNA, RAB3B, APOOL, BRWD3, CAPRIN2, TRIM5, NEIL1, PHF3, ZNF24, ZBTB7A, CYP1B1, ZNF730, SPRY2, PHACTR2, MT-ND4, ZNF484, ARHGAP26, CCDC57, ZNF772, CMTR2, HES5, MARCKS, IER3, MEX3B, LCOR, ZDHHC11, ZNF37A, FOXO3B, ELK4, ADCY1, RSKR, KMT2C, TMTC1, CRELD1, CCNT2, KCTD16, PDCD6, XRCC2, LPCAT4, C2orf68, ZNF660, SPINK5, ADO, HPS6, ZNF79, TNKS, THAP5, VGLL3, ZNF254, TIGAR, CPEB3, UHMK1, CPLX2, CCNG2, PUS7L, SIKE1, REV3L, ARRDC3, DDX39B, RGS17, ASXL3, B3GALT2, CNTLN, ZNF620, RWDD1, CCDC9B, RLIM, ZNF510, UBP1, ZBTB1, TMEM131, IFNAR1, RYR3, LCMT2, SCN3B, RHBDL1, PANK3, ZBTB8A, ZNF43, SAMD5, NDUFC2, FAM120A, ZSCAN22, AMMECR1, GNL3L, IRF9, P2RY1, LUC7L3
